Source: Rummagene, which extracts columns of genes from supplementary tables. Genes are given as human symbols even where the study used another organism, and not in the table's order.

Genes (114): A2ML1, ABCA4, ACLY, ADAM11, ADGRB3, ALDOA, ANAPC1, ANKRD11, ARPP21, AZU1, BHLHE23, BSN, BTN1A1, C8A, C8B, CCDC138, CD69, CGGBP1, CHRM5, CLASP2, CNGA1, COA6, CPSF7, DBI, DEFB116, DHX34, DLGAP1, DMRTA1, DNAI7, DNAL4, DOCK3, DPPA4, DUSP29, ELOVL4, FRMD7, FZD10, GARIN5A, GAST, GRK7, GSDME, H3-5, HHIPL2, HMGA2, HSD17B13, IDI1, IGFBP7, IL34, INS, IQCB1, KCNE1, LMOD2, LRP12, LSM14A, MAGEB16, MAN1B1, MAPKBP1, MASP2, MEPE, MOAP1, MSLN, MYADML2, MYO1A, NELFB, NR1H4, NT5C1B, NXF1, NXPH4, ODAM, OOSP1, OR1L1, PAGE4, PCNT, PIM2, PIP5K1C, PRDM13, PROCA1, PROM2, PROZ, PSMB11, PSMB5, RCE1, RELA, RPS26, SAG, SAXO1, SCAF4, SCGB1C1, SCN3B, SH3BP5L, SLC27A3, SLC68A1, SLCO1A2, ST18, SYP, SYT6, TAS2R38, TCP11, TDRD1, TMEM150B, TMEM154, TMEM178B, TMEM215, TMEM37, TMPRSS7, TP53I13, TRIM3, TRRAP, TYRO3, UNK, UPK1A, ZCWPW1, ZFR2, ZNF217, ZPLD1
Column: pone.0194104.s005.xlsx-S5_Table-Supplemental_Table_5_Genes_identified_as_differentially_expressed_between_feed_restriction_and_realimentation_for_cows_with_lesser_and_greater_gain
Caption: total of 144 genes were common between both high gain and low gain animals (**S5 Table**)  Genes identified as differentially expressed between feed restriction and realimentation for cows with lesser and greater gain.(XLSX)  Click here for additional data file

Genes (89): ACACA, ACER3, ACSL1, ACSS2, ADAMTS16, ADGRD1, AGPAT2, AKAP13, ANGPT1, ANXA9, APOL6, AQP7, ARHGEF3, ATP12A, ATP6AP2, B3GNT2, BRCA2, BTG1, CA10, CD109, CD14, CD68, CD9, CHPT1, CIDEA, CKB, CLIC2, COL12A1, CPM, ENPP1, ENPP4, ENPP5, FAM107B, FBN1, FFAR4, FNDC3B, GCNT1, GGH, GPAM, GPER1, GPT2, GPX3, GYPC, HBB, IDI1, KDSR, LGALS12, LRIG1, MAN1A1, MASP1, MCTP1, MDGA2, MID1IP1, MYO19, NDUFB8, NEDD4, NNAT, NOG, NRXN1, OSMR, PCK2, PEX19, PTCH2, QPCT, RPL8, RSAD2, S100G, SCIN, SFXN2, SGPL1, SLC16A1, SRPX, TBC1D20, TEK, TGFBR3, THBS1, THBS2, TIMP4, TKT, TLR8, TNFAIP6, TNS2, TNXB, TPM1, TRAK1, TRAM1L1, VCAN, ZDHHC2, ZNF106
Column: pone.0194104.s001.xlsx-S1_Table-Supplemental_Table_1_Differentially_expressed_genes_between_animals_with_lesser_n_6_and_greater_n_6_gain_during_feed_restriction
Caption: adipose tissue from the feed restriction study between the high and low gain cows (**S1 Table**)  Differentially expressed genes between animals with lesser (n = 6) and greater (n = 6) gain during feed restriction.(XLSX)  Click here for additional data file

Genes (1566): A1BG, A2ML1, AACS, AADAC, AARS1, ABCA10, ABCA4, ABCA9, ABCB8, ABCD2, ABHD11, ABI3, ABL1, ABL2, ABO, ABTB3, ACACA, ACADL, ACADS, ACADSB, ACAN, ACAT1, ACAT2, ACKR3, ACLY, ACO2, ACOX2, ACR, ACSF2, ACSL4, ACSL5, ACSM5, ACSS2, ACTA2, ACTR1B, ACTR5, ACVR1C, ADAM10, ADAM11, ADAM9, ADAMTS16, ADAMTS5, ADAMTS9, ADCYAP1R1, ADGB, ADGRB3, ADGRF5, ADGRG6, ADHFE1, ADI1, ADIG, ADPRS, AEBP1, AFF2, AGFG1, AGFG2, AGPAT2, AGXT2, AHCY, AHDC1, AHI1, AJAP1, AKR1C3, AKT2, ALAD, ALDH1A2, ALDH2, ALDH6A1, ALDOA, ALG13, ALG14, ALMS1, ALPK3, ALX1, AMH, AMOTL2, ANAPC1, ANGPT1, ANGPT2, ANGPTL4, ANK2, ANKRD11, ANKRD12, ANKRD13D, ANKRD34C, ANKRD44, ANLN, ANP32E, ANPEP, ANXA6, AP1AR, AP3B2, AP5Z1, APCDD1, APLF, APOE, APOL6, AQP2, AQP3, AR, ARF6, ARHGAP17, ARHGAP23, ARHGAP45, ARHGEF3, ARID4B, ARL14EPL, ARL6IP6, ARNT, ARPP19, ARPP21, ARRDC4, ASB7, ASGR1, ASIC5, ASPN, ATF5, ATP11B, ATP12A, ATP5F1A, ATP5F1C, ATP5F1D, ATP5IF1, ATP5MC1, ATP5MC3, ATP5ME, ATP5MF, ATP5MK, ATP5PB, ATP5PD, ATP5PO, ATP6V0D2, ATP6V1E2, ATP8B2, ATRNL1, AZU1, B3GAT2, B4GALT5, BACH2, BAG1, BAG5, BANK1, BANP, BARHL2, BASP1, BCAR3, BCAS4, BCAT2, BCKDHB, BCL7C, BDH1, BEAN1, BEND3, BFSP1, BGN, BHLHE23, BICRAL, BIRC5, BLOC1S1, BLOC1S2, BLVRB, BMAL1, BMP4, BMP5, BNC2, BOD1L1, BOLA3, BORCS8, BPIFB6, BRCA2, BRI3BP, BSG, BSN, BTN1A1, BTN3A3, BUD23, BZW1, C16orf95, C7, C8A, C8B, CA1, CA5A, CA6, CAB39, CACNA1D, CALCOCO1, CALCRL, CAMK1, CAMSAP1, CAP2, CAST, CASZ1, CBLN2, CBX1, CCAR1, CCDC138, CCDC160, CCDC54, CCDC69, CCDC92, CCKAR, CCL11, CCL21, CCL26, CCND1, CCNG1, CCNL1, CCNL2, CCNT1, CCP110, CCR1, CCRL2, CD1E, CD2, CD200R1, CD209, CD27, CD300LF, CD3D, CD52, CD69, CD7, CD79B, CD84, CDA, CDC42BPG, CDC7, CDH19, CDH20, CDH7, CDK5, CDK5R2, CDKAL1, CDKN1C, CDON, CEACAM19, CENPK, CEP120, CEP128, CEP135, CEP19, CEP95, CFAP36, CFAP44, CFAP58, CFAP91, CFB, CFL1, CGGBP1, CGN, CHAT, CHCHD10, CHCHD2, CHCHD3, CHGB, CHPT1, CHRD, CHRM5, CHRNA1, CHRNA3, CHST2, CHTF8, CIB3, CIDEA, CIDEB, CILK1, CILP2, CIP2A, CIPC, CISD1, CIT, CKB, CLASP2, CLDN10, CLEC12B, CLEC2L, CLEC4D, CLIC2, CLNK, CLP1, CLRN1, CLUL1, CNGA1, CNKSR3, CNTN4, CNTNAP3, COA6, COBL, COCH, COL1A1, COL1A2, COL3A1, COL8A1, COLGALT2, CORO2A, COX5A, COX5B, COX6A1, COX6C, COX7A2, COX7A2L, COX7B, COX7C, COXFA4, CPLX3, CPLX4, CPN2, CPNE8, CPPED1, CPS1, CPSF7, CPT1A, CPT1B, CREB3L2, CREBBP, CREG1, CRHR2, CRTAC1, CRTC2, CRY2, CRYAB, CRYGS, CRYZ, CS, CSF1, CSF2, CSF3R, CSRNP2, CT47B1, CTIF, CUX1, CWC22, CWC25, CWC27, CXCL12, CXCR2, CXCR6, CYB5A, CYB5B, CYC1, CYCS, CYFIP2, CYLC1, CYP1B1, CYP24A1, CYP2B6, CYP2C19, CYP2U1, CYP3A4, CYP4V2, CYP51A1, CYRIB, CYSTM1, DAD1, DAPK1, DAPK3, DBI, DBT, DCAF17, DCST1, DCXR, DDAH2, DDT, DDX55, DECR1, DECR2, DEFB103B, DEFB116, DEGS1, DGKK, DHCR24, DHCR7, DHRS3, DHRS7, DHRS9, DHX34, DHX37, DHX57, DLAT, DLG4, DLGAP1, DLGAP2, DLL3, DLL4, DMBX1, DMRT3, DMRTA1, DMTN, DNAI7, DNAJC19, DNAJC9, DNAL4, DNASE1, DND1, DOC2B, DOCK3, DOCK8, DPPA2, DPPA4, DPT, DPYSL5, DRC12, DRC5, DRD2, DSN1, DUSP29, DUT, DYRK4, EBF1, EBP, ECHS1, ECI2, EDA, EEF1A2, EEF1B2, EEF1G, EFHC1, EFNA2, EFNA5, EHBP1, EHHADH, EIF4EBP3, EIF4G1, EIF5A, ELAC1, ELL, ELOVL2, ELOVL4, ELOVL5, ELOVL6, EME1, EML6, EN2, ENDOD1, ENG, ENO1, ENO3, EPAS1, EPB41, EPHA3, ERCC6L, ERCC6L2, ERMN, ESR1, ETAA1, ETFA, ETNPPL, ETV1, EVI5, EXOSC10, F11R, F7, FAM117B, FAM124B, FAM131C, FAM13C, FAM149A, FAM221A, FAM76A, FANCF, FARP2, FAS, FASLG, FASN, FAU, FBXL14, FBXW12, FCGR2C, FCRL3, FDFT1, FFAR4, FGB, FGD6, FGF2, FGF5, FGFR2, FHIP2A, FHL1, FHL2, FITM1, FLAD1, FLVCR1, FLVCR2, FLYWCH1, FMN1, FMO3, FOXF1, FOXN2, FOXS1, FRG1, FRMD3, FRMD7, FRMPD1, FRMPD4, FUNDC1, FXYD3, FXYD4, FZD1, FZD10, FZD4, FZD7, G6PD, GAB1, GABRA3, GABRB1, GADL1, GALNT12, GAPT, GARIN5A, GARRE1, GAST, GATM, GBP2, GCFC2, GCGR, GCNA, GCNT2, GCSH, GDF9, GFI1B, GHRL, GIGYF1, GIMAP7, GIPC2, GJA1, GJC1, GLCCI1, GLCE, GLRA1, GLRX5, GLT6D1, GLYAT, GNAI1, GNRHR, GON4L, GOSR1, GPAM, GPC5, GPER1, GPI, GPNMB, GPR12, GPR179, GPR19, GPR22, GPR3, GPRIN1, GPSM2, GPT2, GPX4, GRB10, GRB14, GREB1, GRHL1, GRIFIN, GRIK2, GRIN2B, GRK7, GRM6, GSDME, GSK3B, GSS, GSTM1, GSTM2, GSTM3, GSTO1, GSTT1, GXYLT2, GYG2, H1-8, H2AC19, H2AC6, H2BC21, H3-5, HACD2, HAUS5, HCAR1, HCN1, HEATR4, HECA, HERC1, HERC5, HES4, HEXIM1, HEXIM2, HHEX, HHIPL1, HHIPL2, HID1, HIF3A, HIP1, HIP1R, HK1, HK2, HK3, HLF, HMG20B, HMGA2, HMGB1, HMGB2, HMGB3, HMGCR, HMGCS1, HOXA7, HOXB7, HOXB9, HPCAL4, HS3ST2, HS3ST3B1, HSD17B12, HSD17B13, HSPA12A, HSPA2, HSPA9, HSPB8, HSPD1, HSPE1, HTR2B, HTR3B, HTR7, HYLS1, ICAM1, IDH1, IDH3B, IDI1, IER3, IFRD1, IFT27, IFT52, IFT56, IGDCC3, IGFBP2, IGFBP7, IGSF10, IKBKB, IL12RB1, IL17RE, IL19, IL1RAPL1, IL1RN, IL22, IL27, IL34, IL36A, IL36RN, IL6R, IL7R, ILDR1, ILKAP, INF2, ING5, INHBE, INO80B, INO80D, INS, INSIG1, INSL5, IQCB1, IQCK, IQGAP2, IRAK2, IRX5, ISOC1, ITGA1, ITGA3, ITGA6, ITGB4, ITIH5, ITPRID1, ITPRIPL1, IVD, IVL, IZUMO1R, JADE1, JADE2, JARID2, JMJD1C, JUN, KATNIP, KCNA1, KCNE1, KCNIP3, KCNJ14, KCNJ2, KCTD18, KDM3A, KDM4A, KGD4, KIAA0319L, KIAA0408, KIAA1217, KIAA1671, KIF13B, KIF20B, KIF3A, KIFBP, KIT, KIZ, KLF11, KLHL25, KLHL26, KLHL36, KLHL38, KLHL42, KLRC1, KPRP, KRCC1, KRI1, KRIT1, KRT19, KRT2, KRT27, KRT31, KRT80, KRT82, KRTAP12-2, KRTAP15-1, KRTAP4-1, KRTAP5-6, L3MBTL3, LACTB, LAMA1, LAMP3, LARP6, LBP, LCN1, LDHAL6B, LDHB, LDLR, LDLRAD1, LECT2, LEF1, LEFTY2, LEMD1, LGALS3BP, LHX8, LIN52, LIPE, LMLN, LMOD2, LMOD3, LNX2, LONP1, LONRF3, LOX, LOXL4, LPAR2, LPIN1, LPL, LRATD1, LRFN2, LRP12, LRRC31, LRRC43, LRRC45, LRRC49, LRRC66, LSM11, LSM14A, LSS, LUM, LYPD6, LYPD8, LZTS2, MACF1, MAGEB16, MAGEB4, MAGI1, MAMDC2, MAML2, MAML3, MAN1A2, MAN1B1, MAOB, MAP3K3, MAP4K3, MAP4K5, MAP7, MAP9, MAPK11, MAPK8, MAPK8IP3, MAPKBP1, MARCKSL1, MARVELD2, MASP2, MBIP, MCAM, MCCC1, MCM8, MDH1, MDH2, MDM2, MDM4, ME1, MEAK7, MED14, MEGF9, MEPE, MERTK, MESD, MFGE8, MFSD6, MGAT5B, MGP, MID1IP1, MIS18A, MLLT10, MLX, MLXIPL, MMP14, MMUT, MNAT1, MOAP1, MOGAT2, MORC2, MOSPD1, MPC1, MPC2, MPL, MPLKIP, MPV17L, MPV17L2, MPZL2, MRE11, MRPL14, MSH4, MSLN, MSMO1, MSRB1, MTF2, MTMR12, MUSTN1, MUTYH, MYADML2, MYCBP2, MYCN, MYH14, MYH8, MYO10, MYO19, MYO1A, MYOC, MYOZ3, MZB1, N4BP2L1, NAA20, NAPA, NAPB, NCAM2, NCK2, NCOR1, NDUFA10, NDUFA13, NDUFA2, NDUFA3, NDUFA6, NDUFA9, NDUFAB1, NDUFB3, NDUFB5, NDUFB6, NDUFB7, NDUFB8, NDUFB9, NDUFS1, NDUFS2, NDUFS5, NDUFS6, NDUFS7, NDUFS8, NEFL, NELFB, NFAM1, NFKBID, NGFR, NHSL1, NINJ1, NIPAL1, NIPSNAP1, NKAPL, NLGN3, NLRP2, NNAT, NOXRED1, NPAS2, NPAS4, NPBWR1, NPFF, NPFFR1, NPHS1, NPHS2, NPR1, NPR2, NPR3, NR1D2, NR1H4, NR2C1, NR2C2, NR4A3, NR5A1, NRBF2, NRF1, NRIP3, NSMAF, NT5C1B, NT5C3A, NTN1, NUDT4, NUFIP1, NUMB, NUP107, NUP133, NUP37, NVL, NXF1, NXF3, NXPH1, NXPH4, OAZ1, OCLN, ODAM, OGDHL, OGG1, OGN, OOSP1, OPN1LW, OPTC, OPTN, OR10K1, OR10T2, OR1L1, OR2A5, OR2H1, OR2V2, OR2Y1, OR4D6, OR4K2, OR4S1, OR51E1, OR51E2, OR56A1, OR56A4, OR5A1, OR5H2, OR5L2, OR5T1, OR6N1, OR7D4, OR8U1, OSM, OTUD1, OTULINL, OTX2, OVCA2, OXCT1, OXTR, P2RX2, PADI3, PAGE4, PAK5, PALM, PANK1, PANK3, PARD3, PARM1, PARVB, PCBP3, PCDH12, PCDH19, PCDH7, PCDH9, PCDHGA10, PCGF5, PCID2, PCK1, PCK2, PCM1, PCMTD2, PCNT, PCNX1, PCNX4, PCOLCE, PCSK5, PCYT2, PDCD1, PDCL2, PDE1B, PDE3A, PDHA1, PDHB, PDIA2, PDK4, PDPN, PDS5B, PDZD4, PECR, PEG10, PELI2, PER1, PF4, PFKFB1, PFN1, PGAM1, PGAP2, PGC, PGD, PGK1, PGK2, PHACTR1, PHB2, PHC3, PHF2, PHF20L1, PHLDB2, PHTF2, PIAS2, PIM1, PIM2, PIP5K1C, PIR, PJA2, PKD2L1, PKDREJ, PKNOX2, PKP2, PKP3, PLA2G4E, PLAC8, PLAGL1, PLBD1, PLCD1, PLD6, PLEKHF1, PLEKHG6, PLEKHS1, PLOD3, PLPBP, PLVAP, PLXNA4, PLXNB2, PLXNC1, PMAIP1, PMEPA1, PNPLA1, PNPLA2, PNPLA3, POC5, POLN, POPDC2, PORCN, POU2F3, PPA1, PPBP, PPDPF, PPIA, PPIP5K2, PPP1CC, PPP1R36, PPP1R3F, PRDM10, PRDM13, PRDX1, PRDX2, PRDX3, PRDX6, PRICKLE1, PRKAR2A, PRKAR2B, PRMT9, PROCA1, PROM2, PROSER1, PROSER2, PROZ, PRPF38B, PRPF39, PRPF40A, PRSS23, PRSS48, PRSS50, PSEN2, PSIP1, PSMB11, PSMB5, PSPC1, PTBP2, PTCHD3, PTGER3, PTGR2, PTMA, PTPN3, PTPRS, PYCR1, PYCR2, QPCT, QPRT, R3HCC1L, RAB3IL1, RABEP2, RAD54L2, RAD9B, RAET1L, RARRES2, RASGEF1B, RASGRP1, RASL10B, RBBP6, RBFOX2, RBM22, RBM26, RBM27, RBM47, RBP3, RBP4, RBPJ, RCE1, RELA, RELCH, RELL1, RETN, REV3L, REXO2, RFESD, RFX3, RGS1, RGS10, RGS18, RGS21, RHOBTB3, RIPOR2, RLBP1, RLF, RNASE4, RNF113A, RNF125, RNF149, RNF150, RNF20, RNF213, RNF220, RNF222, RNF224, RNPC3, ROBO2, RPAP2, RPIA, RPL10, RPL21, RPL3, RPL36AL, RPRM, RPS16, RPS26, RPS27, RPS29, RPS6KA1, RPS6KA5, RPUSD1, RRAS2, RSPH14, RSPO1, RSRC1, RTKN, RTL6, RTL9, RUBCN, RUNDC3B, S100A10, S100A5, S100A9, S100B, SAG, SAMD8, SAMM50, SARDH, SARM1, SAT1, SATB1, SAXO1, SAXO4, SCAF1, SCAF4, SCARB1, SCEL, SCG2, SCG3, SCGB1C1, SCGN, SCN3B, SCN9A, SCUBE2, SDHA, SDHD, SDS, SEC24B, SELENOW, SELPLG, SEMA4B, SENP2, SERINC2, SERINC5, SERPINF1, SERPINI1, SETD5, SFMBT1, SFMBT2, SFPQ, SFSWAP, SFXN1, SGK2, SH3BGRL2, SH3BP5L, SH3GL1, SH3RF3, SHC2, SHISA8, SHOX, SIAH1, SIRPD, SIRT2, SKOR1, SLC10A1, SLC10A6, SLC15A1, SLC16A7, SLC16A9, SLC1A3, SLC25A1, SLC25A25, SLC25A3, SLC25A30, SLC25A39, SLC25A4, SLC25A5, SLC26A8, SLC27A3, SLC29A1, SLC2A4, SLC38A3, SLC38A4, SLC39A10, SLC43A2, SLC44A3, SLC45A1, SLC45A2, SLC4A11, SLC4A1AP, SLC66A3, SLC68A1, SLC6A15, SLC6A20, SLC6A9, SLC7A8, SLC8A2, SLC8B1, SLCO1A2, SLCO4A1, SLCO4C1, SLF1, SLU7, SMARCA1, SMCHD1, SMPDL3B, SNAPC1, SNCG, SNIP1, SNRK, SNRNP200, SNRPG, SNTG1, SNX6, SOCS2, SOD1, SORD, SOST, SOWAHB, SOX14, SOX30, SOX5, SPATA1, SPATA6L, SPECC1, SPEM1, SPRY3, SQLE, SQSTM1, SRD5A1, SRPK2, SRSF11, SRSF5, SRY, SSTR2, SSTR3, SSX2IP, ST18, ST3GAL1, ST3GAL6, ST8SIA3, STAG1, STAG3, STK17A, STK17B, STK40, STMN4, STOX1, STPG1, STRC, STS, STX3, STYK1, SUCLG1, SUDS3, SULT1C4, SUPT20H, SURF2, SV2A, SVEP1, SVIP, SYF2, SYNC, SYNE1, SYP, SYT11, SYT6, SYT9, SYTL3, TAAR1, TAAR8, TAB1, TAC3, TACC1, TADA2A, TAF13, TAF5L, TAF7, TALDO1, TANC2, TAOK3, TAS1R2, TAS2R10, TAS2R38, TAT, TBC1D22B, TBC1D2B, TBX18, TBX20, TBX4, TBXA2R, TBXT, TCEAL1, TCOF1, TCP11, TDRD1, TDRD12, TEAD1, TEC, TECTB, TEKT3, TES, TET1, TEX12, TEX28, TEX35, TFRC, TGIF1, TGS1, THAP8, THBS2, THRA, THRSP, THY1, TIMM8B, TIPARP, TKT, TKTL1, TLK1, TLNRD1, TLR10, TLR8, TM4SF18, TMC7, TMCC1, TMCC3, TMEM108, TMEM132A, TMEM14A, TMEM150B, TMEM154, TMEM160, TMEM170B, TMEM178B, TMEM182, TMEM185A, TMEM204, TMEM207, TMEM215, TMEM217, TMEM230, TMEM234, TMEM239, TMEM247, TMEM254, TMEM270, TMEM37, TMEM38B, TMEM61, TMEM63B, TMEM88, TMEM9, TMEM9B, TMOD1, TMPRSS7, TMTC2, TNFRSF6B, TNFSF13B, TNFSF4, TNKS, TNRC6A, TOE1, TP53I13, TP53TG5, TPGS2, TPI1, TRA2A, TRAK1, TRAM1L1, TRB, TREML1, TRIB1, TRIM29, TRIM3, TRIM50, TRIM59, TRIM65, TRIP10, TRMT9B, TRRAP, TSC1, TSC22D2, TSC22D3, TSPAN10, TSPYL2, TSTD1, TTC7A, TUBA1C, TUBA3C, TUBB1, TUBGCP3, TULP4, TXLNG, TXN, TXN2, TXNIP, TYRO3, U2SURP, UBAP2L, UBB, UBE2H, UBE2L3, UBE2V1, UCHL3, UCN, UFSP2, UGT2A3, UGT2B4, UHMK1, UNC5D, UNK, UPK1A, UPK1B, UPK2, UQCR10, UQCR11, UQCRB, UQCRC1, UQCRC2, UQCRH, UQCRQ, URAD, URB2, USH1G, USP18, USP2, USP53, USP54, VCAM1, VCPKMT, VDAC1, VEGFA, VGLL1, VGLL3, VPS35, VSIG1, VSIG4, WDR20, WDR47, WDR72, WDR81, WDR87, WFDC5, WFS1, WIPF3, WNT1, WNT5A, WSCD2, WTAP, XG, XIAP, XKR4, XPO5, XRCC1, YLPM1, YTHDC1, YWHAG, YWHAH, ZBTB10, ZBTB16, ZBTB34, ZBTB39, ZBTB49, ZBTB7C, ZC2HC1A, ZC3H12B, ZC3H12C, ZC3H6, ZCCHC3, ZCWPW1, ZDHHC13, ZDHHC2, ZDHHC8, ZEB2, ZFP1, ZFP3, ZFP36L1, ZFR2, ZFYVE1, ZFYVE26, ZIC5, ZKSCAN1, ZMAT1, ZMYM6, ZMYND8, ZNF106, ZNF142, ZNF143, ZNF180, ZNF184, ZNF217, ZNF280B, ZNF358, ZNF367, ZNF395, ZNF419, ZNF536, ZNF605, ZNF609, ZNF644, ZNF688, ZNF746, ZNF774, ZNF775, ZNF821, ZP4, ZPLD1
Column: pone.0194104.s004.xlsx-S4_Table-Supplmental_Table_4_Differentially_expressed_genes_identified_among_animals_with_lesser_body_weight_gain_between_feed_restriction_n_6_and_realimentation_n_6
Caption: in the low gain adipose samples compared between feed restriction and ad libitum studies (**S4 Table**)  Differentially expressed genes identified among animals with lesser body weight gain between feed restriction (n = 6) and realimentation (n = 6).(XLSX)  Click here for additional data file

Genes (41): ACKR1, AGMO, APOLD1, CCL14, CCNA2, CERS2, CLK1, COL1A1, COL1A2, COL3A1, CXCL3, DMPK, DYSF, EPHX1, F3, GGH, GLT8D2, H2AC14, H2AC7, H2BC21, HSPA12A, HSPA1A, HTRA1, KIF20A, KLK7, LRRC17, MDGA2, MFAP5, MKI67, NME4, NMNAT2, NR1D1, PHLDA1, PPP1R10, PTN, QPCT, SFRP2, THY1, TOP2A, VWF, XPNPEP2
Column: pone.0194104.s002.xlsx-S2_Table-Supplemental_Table_2_Differentially_expressed_genes_between_animals_with_lesser_n_6_and_greater_n_6_gain_during_realimentation
Caption: genes were up-regulated and 27 down-regulated genes; six of these genes were not annotated (**S2 Table**)  Differentially expressed genes between animals with lesser (n = 6) and greater (n = 6) gain during realimentation.(XLSX)  Click here for additional data file

Paper: PMC5849288
